Paper: PMC12280188
Source: Rummagene, which extracts columns of genes from supplementary tables. Genes are given as human symbols even where the study used another organism, and not in the table's order.

Column: 41598_2025_12491_MOESM1_ESM.docx-2-Genes
Genes (5): AQP5, HAVCR1, LCN2, TJP1, VEGFA
